Paper: PMC8145311
Gene lists read by software from the paper's tables and supplementary files (Rummagene). Names were converted to human gene symbols, whatever the organism studied; row order is not kept.

Column: brainsci-11-00583.nxml--Unnamed_1
Genes (27): ADGRV1 ARHGEF2 ATP1A1 BSG CFAP221 CR1 DLGAP5 EYA1 F8 FBN1 LRP1 LRP4 LTBP2 MT-ND1 MT1B NFXL1 NOTCH1 OTOGL PCDH8 RALGAPA2 SARDH SPINK5 SVEP1 TNRC6A UPF2 VWF ZNF469

Column: brainsci-11-00583.nxml--Unnamed_4
Genes (22): ADAMTS13 ADAMTS16 AMBP CLDN7 CRB2 CRYBG2 CSMD1 CTCF DNMBP IGLL1 IGSF1 ITGB2 LILRA2 PARP4 PDE9A PLXNB2 SH3PXD2A STK36 STXBP5L WNT8A YEATS2 ZNF592

Column: brainsci-11-00583.nxml--Unnamed_7
Genes (20): ADAMTS7 BCR BOC CASZ1 CYP4F11 DNAH12 ITGB1BP2 KAT5 KIF13B KMT2A LRP6 LRRC4 MC1R POTEB PTPRQ RAB3GAP2 REXO1 RGS12 SNTB2 TSHZ2

Column: brainsci-11-00583.nxml--Control_Mild_AD_2x_Sera_1_5x_Hits
Genes (21): BAZ1A CASP8AP2 DIAPH3 GATAD2A GRN ITPR1 KLHL29 LAMA3 LRP1B MT-CO1 NAV2 OAS1 OBSCN PCSK5 PITRM1 POTEB3 RIF1 STAB2 THSD7B TUBGCP6 ZNF142
